Paper: PMC9206210
Source: Rummagene, which extracts columns of genes from supplementary tables. Genes are given as human symbols even where the study used another organism, and not in the table's order.

Column: 8602068.f1.docx-0-gene; 8602068.f1.docx-0-sample_number_high
Caption: Supplementary Information. The online version contains supplementary material available at Supplementary Figure S1: C1R, CCL2, and TNFRSF1A expression levels in the GBM and normal issues with GEPIA online tool: (a) C1R, (b) CCL2, and (c) TNFRSF1A. Supplementary Figure S2: the correlation between C1R, CCL2, and TNFRSF1A with GEPIA online tool. (a) C1R and TNFRSF1A, (b) C1R and CCL2, (c) CCL2 and TNFRSF1A. Supplementary Table S1: the correlation between the expression level of other DEGs and the survival rate of glioma patients. Supplementary Table S2: the 1923 DEGs between GBM samples and nontumor samples. Supplementary Table S3: the C1R, CCL2, and TNFRSF1A expression levels with the normal and GBM tissues. Supplementary Table S4: the 62 nodes interacting with C1R, CCL2, and TNFRSF1A. Supplementary Table S5: the correlation between three key DEGs and gene biomarkers of immune cells in GBM  Click here for additional data file
Genes (53): GNAO1, C5AR1, MYD88, C4A, PIK3R2, IRF9, MAPK10, KCNJ9, EGFR, ISG15, TLR2, CYBB, RPL13, ITPR1, CAMK2A, STAT1, RPS23, C3, RPL36A, CAMK2B, OAS3, SYK, PRKCB, CXCL8, ADCY5, RPL17, RPL31, RPL27A, RPS29, RPL34, RPL39, RPL37A, C3AR1, RPS24, JUN, RYR2, GNG12, GNB4, GNG5, FCGR2A, RPL26, GRIN2C, RYR1, F13A1, RPL38, C1QA, GNB5, GRIN1, CXCL10, C1QC, RPL37, C1QB, PRKCG
